Gene lists read by software from the paper's tables and supplementary files (Rummagene). Names were converted to human gene symbols, whatever the organism studied; row order is not kept.

Genes (5): ACKR2, DIO2, DIO3, MAB21L3, UBA7
Column: ac2c04383.nxml--analyte; ac2c04383.nxml--Unnamed_0
Caption: interday precision of peak areas, as well as detection limits (LODs) as presented in **Table 3**  Validation Results of the Optimized SFC/CAD Method for Lignin Dimeric CompoundsaanalyteD1D2D3D4D5D6D7D8

Paper: PMC9850414
